Gene lists read by software from the paper's tables and supplementary files (Rummagene). Names were converted to human gene symbols, whatever the organism studied; row order is not kept.

Genes (14): TRIM15, ANXA4, MAP3K11, GPR132, WDR43, GLB1L2, SOX4, DLGAP1, GMCL1, CADPS2, TRIM10, ALPK1, TRIM26, MXD1
Column: v1.xml-Table_1-Symbol

Paper: PMC10752618
